Source: Rummagene, which extracts columns of genes from supplementary tables. Genes are given as human symbols even where the study used another organism, and not in the table's order.

Genes (22): ACO1 ADAM10 ADAM17 ADAM9 APOE APP BACE1 DLG4 ECE1 GSK3A GSK3B IDE IL1A IREB2 MAPK13 MAPT MME PSEN1 PSEN2 REST SNAP25 SNCA
Column: 41380_2021_Article_1351.nxml--Protein
Caption: had predicted binding sites in the mRNA sequences of multiple AD-associated gene products (Table **9**)  Major AD-related proteins used as network building seedsADAM10ADAM17ADAM9APOEAPPBACE1ECE1GSK3AGSK3BIDEIL1AIRP1IRP2MAPK13MAPTMMEPSD95PSEN1PSEN2RESTSNAP25SNCASYPH

Paper: PMC9054681
